Gene lists read by software from the paper's tables and supplementary files (Rummagene). Names were converted to human gene symbols, whatever the organism studied; row order is not kept.

Genes (7): IL10, IL13, IL17A, IL2, IL4, IL5, IL7
Column: DataSheet_6.docx-5-Unnamed_0
Caption: 6, 12, 24, 36, 48 and 60 months after allo-HSCT ( Table 1 and **Table S1**)  Click here for additional data file

Paper: PMC8696202
